Paper: PMC7468122
Source: Rummagene, which extracts columns of genes from supplementary tables. Genes are given as human symbols even where the study used another organism, and not in the table's order.

Column: 41598_2020_71559_MOESM1_ESM.xlsx-Suppl_Table_3-Table_S3_GENESETS_USED_FOR_METAGENES_CALCULATION
Caption: Pan-cancer expression correlations with GLI1 and GLI**2**  Supplementary Tables
Genes (337): AASDH, ACTA2, ACTG2, ADD3, ANKRD1, ANO8, ARID1B, ATAD2, ATP6V1G1, B3GALT4, BAMBI, BGN, BIN1, BMP1, BMP7, BUB1, BUB1B, BUB3, CA2, CA4, CABLES1, CACNA2D1, CAPZA2, CAVIN3, CCDC92, CCN2, CCNA1, CCNA2, CCNB1, CCNB2, CCND2, CCND3, CCNE1, CCNE2, CDC14B, CDC20, CDC25A, CDC25B, CDC25C, CDC45, CDC6, CDC7, CDH11, CDH2, CDK14, CDK17, CDK2, CDK4, CDK6, CDKN1A, CDKN2A, CDKN2C, CDYL, CHEK1, CHN1, COL12A1, COL1A1, COL1A2, COL3A1, COL5A2, COMMD3, COMMD7, COPZ2, CPT1A, CREB3L1, CRIPTO, CSRNP2, CYBRD1, DBF4, DCN, DDR2, DHDDS, DHRS3, DKK1, DLC1, DNAJB4, DPH6, DPPA4, DPT, DPYSL2, DPYSL3, DTNA, DUSP12, DUSP6, E2F4, E2F5, ECM1, ENOX1, ENPP2, EOMES, EPHA1, ESPL1, EXOSC9, FADS2, FAP, FBLN1, FBLN5, FBN1, FBXW11, FERMT2, FEZ1, FGF2, FGFR1, FGFR2, FILIP1L, FN1, FOXC1, FOXC2, FOXO1, FRAT2, FSTL1, FUS, FZD10, GJA1, GLYR1, GNG10, GNPTAB, GREM1, GRHL2, GSC, GTPBP3, H2AJ, HAS2, HDAC1, HDAC2, HESX1, HHEX, HMG20A, HMGA2, HS3ST2, ICMT, IER5L, IFI16, IGFBP3, IGFBP4, IRX2, ITGA5, ITGAV, ITGB1, ITGB6, JADE1, JARID2, JPT1, JUP, KANK1, KANK2, KAT6A, KATNBL1, KCNN2, KDM3A, KDR, KIAA1143, KIF15, KLF5, KLHL5, KRT81, LAMA4, LARGE1, LEF1, LEFTY2, LHPP, LINGO1, LMCD1, LRAT, LRFN3, LRRN1, LTBP1, LTBP2, MAD1L1, MAD2L1, MAN2C1, MCM2, MCM3, MCM4, MCM5, MCM6, MCM7, MDM2, MED12, MLLT10, MLPH, MME, MMP1, MMP2, MMP3, MMP9, MSC, MTM1, MYL9, NAALAD2, NANOG, NAXD, NEBL, NECTIN3, NFE2L3, NFYA, NFYB, NID1, NR2F1, NREP, NRP1, NUCKS1, OBI1, OBSL1, OGA, OLFML3, ORC1, ORC2, ORC3, PARG, PCNA, PCOLCE, PDCL, PDGFC, PHF8, PIPOX, PKMYT1, PLK1, PLPP1, PLPP3, PMP22, PNISR, POLR3G, POSTN, POU5F1, PPM1D, PPP2R1B, PPP2R3A, PRDM14, PRKDC, PRPF38A, PRR11, PRR16, PRRX1, PTGER2, PTPN2, PTTG1, PTX3, RAB5A, RAD54B, RASGRF2, RBM22, RESF1, REST, RGL1, RGS4, RIC8B, RIF1, RNF24, ROR1, RPS18, RPS3A, S100A4, SALL1, SCCPDH, SEMA5A, SET, SFRP1, SFRP2, SGMS1, SKA2, SKIL, SLC44A1, SMAD3, SMARCAD1, SMC1A, SMIM3, SNAI1, SNAI2, SNRPN, SOX2, SPAG9, SPOCK1, SPRED1, SRGN, SRSF4, STARD13, STAT3, STC1, SULF1, SYNC, TAF12, TAGLN, TAL1, TALDO1, TBL1XR1, TBX3, TCF20, TCF4, TCF7L1, TFDP1, TGFB1I1, THBS2, THY1, TIMM23B, TLE3, TMEM170A, TNC, TNFAIP6, TNRC6A, TNS3, TOP2A, TP53, TPM1, TRAM2, TRIM22, TRIM24, TRIM28, TSC22D1, TSHZ1, TUBA1A, TWIST1, UBE2D3, UBR5, UFM1, UGDH, URM1, USP44, USP7, VCAN, VEGFA, VIM, VPS52, VTN, WDR36, WEE1, WNT5A, XYLT1, YJU2, ZBTB38, ZCCHC24, ZEB1, ZEB2, ZFP36L1, ZIC1, ZIC2, ZIC3

Column: 41598_2020_71559_MOESM1_ESM.xlsx-Suppl_Table_5A-Unnamed_1
Caption: Pan-cancer expression correlations with GLI1 and GLI**2**  Supplementary Tables
Genes (8): DHH, GLI1, GLI2, IHH, SHH, TGFB1, TGFB2, TGFB3
